Paper: PMC12391365
Source: Rummagene, which extracts columns of genes from supplementary tables. Genes are given as human symbols even where the study used another organism, and not in the table's order.

Column: 41598_2025_15834_MOESM2_ESM.docx-1-Code
Genes (7): KRT1 KRT10 KRT3 KRT4 KRT5 KRT7 KRT9
